Paper: PMC12242002
Gene lists read by software from the paper's tables and supplementary files (Rummagene). Names were converted to human gene symbols, whatever the organism studied; row order is not kept.

Column: mmc1.docx-6-Volatile_matter
Genes (14): C3 TBL1XR1 C9 C6 POLR3H C5 SUPT20H C4A NUCLEOLIN BBS9 C2 C7 C12orf57 PLAC8
